Paper: PMC3949095
Gene lists read by software from the paper's tables and supplementary files (Rummagene). Names were converted to human gene symbols, whatever the organism studied; row order is not kept.

Column: main.nxml--Unnamed_0
Caption: the vitamin D sufficient group, serum γ-tocopherol inversely correlated (r=−0.47, p<0.05) with serum TNF-α (**Table 3**)  Serum γ-T and cytokine correlation coefficientsGM-CSFIFN-γTNF-αIL-1βIL-2IL-4IL-5IL-6IL-7IL-8IL-10IL-12IL-13
Genes (7): IL7 IL6 IL10 IL5 IL13 IL4 IL2
